Source: Rummagene, which extracts columns of genes from supplementary tables. Genes are given as human symbols even where the study used another organism, and not in the table's order.

Genes (271): LAMA4 CALR DUSP15 CLIP2 CNN3 ATP1A1 OAT SYNM CPA3 KHSRP SPTAN1 HARS1 ARPC3 TNS1 ACOT9 LSS HNRNPA1 DDX6 ACO2 CTNNB1 RTN4 HNRNPF DCTN1 PDIA6 L1CAM AP1M1 PRDX5 TKT COL6A6 CUL2 PSMD6 MYH14 PSMA3 OGDH MAP2 APOA1 ABCD3 COPS5 DYNC1H1 BIN1 COL12A1 ATP5F1A VCP RPS19 ACTN4 ETFB PLEC CTTN CKB ELAVL1 MYH1 EHD2 PPIA ANXA5 CNP DCTN2 AKAP12 ANXA2 SEPTIN9 AVIL USO1 UBE2V1 STMN1 RTKN PRPH VPS45 COL6A2 NDUFV2 DAG1 MLIP EMC1 ACSBG1 DRP2 FTH1 SNTA1 SNRNP200 MYO1B KCNAB2 MAP4 NHERF1 EPM2AIP1 ITGA2B ESYT2 PCYOX1L FLOT2 EIF3D EIF4A1 NDUFS2 DNM1L DDB1 AHSG ANXA6 EPB42 SARS1 CAPN2 IARS1 LRP1 MAPT APOE HSP90B1 BLMH LAMA2 NUCB1 ARPC2 RARS1 PRDX6 ALDH1A1 THBS1 DHX15 GLA HABP4 PXN HSD17B4 CCT3 CLTC ESYT1 TXNDC5 G6PD PYGB SPTBN1 PNP ITGB4 FKBP3 SDHA NME2 ME2 RAB2A ITPR3 ERP44 STT3A ATP5PF SNTB1 LMAN1 HSP90AB1 NDRG1 S100B VAT1L CCT5 H3C6 RCN3 PGM2L1 HMOX2 PKM AGPS DPYSL2 H4C11 RPS4Y1 UGT8 RAB14 IDH1 PRELP LUM MAP1A CS PDCD5 G3BP1 AHNAK CAPRIN1 CHDH HACD3 OPA1 NDUFA10 PVALB MGLL PSMC5 SNAP25 BAG6 CKM PFKP CYFIP1 RCN1 MARS1 PRX ATP6V1A HSPA8 MICAL1 ALDH6A1 C3 COPA VDAC1 RPN1 DDOST HSP90AA1 PEX14 CHL1 UBA1 TLN2 LAMB2 ALCAM PFKM HMGCS1 MAP1B EPB41L3 SPARC ACADL AIMP1 HSD17B10 RPSA TUBB4B LARS1 PSME1 TOMM70 TPP2 ACACA RPN2 GOT2 CSNK2A1 TOM1L2 GLUD1 DBI ATP5F1B TXN ACY1 COPB1 EEF1A1 RPL27 ARL1 VIM COPB2 ATP5MF COPS4 RPL4 NAPA ATP6V1B2 ACLY GCN1 STAM XPO1 GANAB RPS3 EIF3B DDAH2 TMED9 ACAT2 RCN2 UCHL1 EIF3A IMMT APOA4 NUB1 LAMA5 ACOX1 DLD TMX3 FGB NID1 ABHD16A LRRC57 MPZ TARS1 LAMB1 LAMC1 EIF4A2 FASN EPRS1 SERPINH1 DUSP3 FSCN1 SELENBP1 WASHC5 TRAP1 POR CAVIN2 STT3B GDI2 COL6A1 AQP1 FLNB SEPTIN8 HADHB FGA
Column: Table3.XLSX-Analysis_ready_molecules-Unnamed_1
Caption: Click here for additional data file

Genes (56): LAMA2 PFKM ACO2 ARPC3 LAMA4 LAMB2 LAMC1 APOA1 G6PD CTTN EPRS1 CLTC FGA DNM1L IARS1 APOA4 ITGA2B VDAC1 ATP5PF ATP5F1B NDRG1 HSD17B10 ACLY MARS1 PRDX5 LARS1 STAM ARPC2 ATP5F1A NDUFA10 LAMA5 ACADL TOMM70 TARS1 H4C11 GLUD1 GOT2 SARS1 CSNK2A1 HARS1 HSPA8 NDUFS2 RARS1 COL6A6 LAMB1 FGB AP1M1 COL12A1 SDHA APOE COL6A1 OGDH COL6A2 ITGB4 ATP5MF NDUFV2
Column: Table3.XLSX-Canonical_Pathways-Ingenuity_Pathway_Analysis_IPA_Qiagen_of_DRPs_at_pre-CIPN_for_canonical_pathways
Caption: Click here for additional data file

Genes (32): ACOX1 HMOX2 VDAC1 NDUFV2 DNM1L PRDX5 ATP5F1A HADHB ACACA ACADL ACSBG1 ATP5F1B AHSG APOA4 SDHA FGB HSD17B4 APOE NDUFS2 PPIA ACO2 OGDH ALDH1A1 C3 ACAT2 NDUFA10 ATP5MF APOA1 FGA HSD17B10 ATP5PF FASN
Column: Table3.XLSX-Tox_Lists-Ingenuity_Pathway_Analysis_IPA_Qiagen_of_DRPs_at_pre-CIPN_for_toxicity_list
Caption: Click here for additional data file

Genes (298): TP53 TCF4 ZBTB7A CD44 HSPA8 PLIN1 CYP7A1 NELFB CFTR SLC4A5 MXD1 SKI PTEN MBTPS1 INSIG1 DTNBP1 FKRP IL22 DNAJC5 ELOVL5 CPT1B TP53INP1 ATF4 KIF3A PPARGC1A SMTNL1 TMED10 LDHB APOE RXFP2 MED30 MED13 LPIN1 SLC13A1 INSR PCK1 WNT16 MGLL IPO9 STEAP3 ARHGAP31 CTDNEP1 CREB3L2 FMOD PRNP STK11 KIF21A ACACB BTC CD36 KLF5 FGF21 RDH16 KDM5A LGALS3 TCF7L2 SLC27A2 ACOX1 ERBIN NR1I3 PHF21A COL4A3 IGF1R FMR1 CD93 DMD SEC23B BCL6 NF1 ALKBH5 HAND1 NR1H2 WT1 RCE1 GSK3B IFT88 MFSD2A MEDAG CDK2 PPARA ACACA AK1 STK25 LAMTOR1 NR3C1 DTNB KAT2A TSC1 PRKCG NFE2L2 AXIN2 MTOR ELOVL2 EPN3 ZFPM1 DAG1 CYP1A1 CCR2 TFE3 TFAM UBD HDAC5 ATP1A2 ETV5 SFRP1 MAP1B MYBL2 SCAP CIDEC PKD1 HGS EIF2AK3 THBS1 RTN4 MYC PDIA6 RB1 S100A9 TLE3 AFM DGKE NR4A1 SUCNR1 EAF2 EHHADH CLEC4M SCARB1 COL6A1 SNAP23 AGPAT2 MAT1A SURF1 TBC1D1 ZNF148 QKI PPARGC1B FMO3 BMP10 IGF2BP1 MYOC LMO2 NCOA4 AFG3L2 HSD17B4 COL5A1 SREBF2 ACLY ROCK1 SOX10 WDFY2 CAMKK2 MLXIPL NTRK2 STOML2 LCAT RHO ESR2 LIPE MMP11 IRS1 GLIS2 CLTRN COLQ NEUROG3 PRL YWHAG ERN1 NFIL3 ADORA2A SYNPO ALDH1A1 LMNB1 CCDC3 GYS2 HDAC4 MKNK1 IL5 AGRN SLC25A10 PLIN5 TRIB1 DCX DVL1 PKM GIMAP1-GIMAP5 RCAN2 APPL1 SMYD1 THRSP NEDD8 LEPR UCHL1 PNPLA2 NTF3 HNRNPR PSMB11 ATP6V1B1 EGFLAM ICMT TFEB CBX1 GPX1 IL4 PMP22 ATG12 CTNND1 JUP RRP1B MEX3A CMA1 RALA RUNX1 ATP7B RAPGEF1 CYP19A1 RIPK2 FOLR1 OMA1 PTP4A2 SREBF1 KRAS PAM AHR EPAS1 JUNB NRIP1 CNTF APOB MBOAT7 SH3TC2 IRS2 HNRNPH1 NAGLU INSIG2 PSME3 RPTOR CASP1 FXN APOA1 CD38 HSD11B1 PROKR1 KLF15 IKZF1 SSBP2 MGAT3 FGFR4 OLIG2 HSF1 RGS20 NRG4 PPARD SRF CCN2 CDK2AP1 XRCC5 GNAS ABCB7 NRF1 RTN4R LARGE1 LAMB2 SCD OSBPL8 TSC2 SOX17 TCF3 EEF2K HNF4A COP1 C1QA PPARG VCAN ZEB1 CTNNB1 NR1I2 IDH1 DAB2IP FKBP4 GPX4 BOK FOXO3 DBI POR PML RICTOR ROR1 LEP UPP1 ZNF106 ACSS2 ADIPOQ COPS5 MAP4K4 CLPP MAPT FDFT1 AMPH
Column: Table3.XLSX-upstream_regulators-Ingenuity_Pathway_Analysis_IPA_Qiagen_of_DRPs_at_pre-CIPN_for_upstream_regulators
Caption: Click here for additional data file

Paper: PMC8895144
